Paper: PMC9666651 (part 1 of 6)
Gene lists read by software from the paper's tables and supplementary files (Rummagene). Names were converted to human gene symbols, whatever the organism studied; row order is not kept.

Column: 41598_2022_24147_MOESM11_ESM.xlsx-SE_36_manually_chosen_exons-GeneID
Caption: these genes is regulated by the RNA binding proteins ESRP1 and ESRP2 (see Table **S9**)  Supplementary Table S9
Genes (27): NUMB ACOT9 CLSTN1 DNM1 AP1B1 SLK CTNND1 PLOD2 USO1 SCRIB ARHGEF11 PLEKHA1 CCDC50 RAC1 RPS24 MYL6 ENAH ADD3 INF2 TBC1D23 VPS29 RAI14 SEC31A CD44 SPTAN1 NFYA SPAG9

Column: 41598_2022_24147_MOESM8_ESM.xlsx-hFK1__hFK3-GeneID; 41598_2022_24147_MOESM8_ESM.xlsx-hFK1__hFK3-geneSymbol
Caption: Supplementary Table S6
Genes (1317): POLD4 AMZ2 MBD3 NRP1 SPECC1 U2AF2 CD151 MED4 ATP13A2 GON4L SUPT20H AGER GTF3C1 ARSA HERPUD1 BMP4 EIF6 SLC10A3 CEP57L1 TENT2 TRO ERBIN GBF1 FOSL1 RCAN3 SMIM30 SLFN11 CENPK AUP1 SOX6 GLIPR2 ALG3 CUL7 RUSC1 ZSWIM8 CDK5RAP2 ATP5F1A SNRPB2 CRK LIN54 TSN CASP8 IFT81 ZMYM3 ALKBH8 ETF1 C1D PEMT KYAT1 GSTT2 RUSC2 MPP1 OSBPL3 PPT2 PTGES3 RAB5IF SLC39A9 RBBP5 MARCKSL1 TPM1 MLLT10 CUTA FAAP20 DNAAF19 VPS29 ADAR PLD2 NPEPL1 BCL2L12 PIGG NUP98 NUB1 FECH FASTKD4 TMEM205 BANP GAPVD1 BBS4 ZFAND1 PDE4DIP PASK TOMM5 C18orf54 CNTROB MZF1 UBE2J2 PFDN6 ZCCHC7 MCAT NOL3 SMARCB1 STOML2 FUZ TRIM13 SF1 EMC6 GNL3L CAMK2G RAB18 BABAM1 MID2 KRIT1 THUMPD3 RNF214 CHCHD7 RPA2 FAM47E MRPL52 ITFG2 TTC19 RPL6 NDUFV1 DNAJC19 FAM156A CXXC1 UBE3B LSM1 FGFR4 SPINT1 GMPR2 ZNF101 PGM3 EFCAB11 BDNF RSAD1 TRIM45 SLC38A1 PARP9 STMN3 CCDC66 WIPI2 MAGED4 FIBP C1orf122 NOP2 PPAN-P2RY11 MAP4K4 OSBPL5 PHRF1 MFSD11 HEXIM2 MRPL9 PRKAR1A ZNF669 ERCC3 GAK MICAL2 EGFL8 TAF1 RPL10 AFF2 ARHGEF40 CDV3 RPUSD2 MDP1 DIDO1 TRIM17 BORCS5 SAA1 CHLSN TMCO1 PTPN13 ELF3 LTAP1 SYTL3 CTIF FAM185A MORF4L1 NEMP1 INTS14 CHST11 FASTKD1 ZNF79 CSRP1 NECAB3 TRIM24 RPL38 GLYATL1 PPP2R5E MAPKAPK5 MBD4 TRIB2 MIER1 TTLL3 SNRPD3 CCND3 IFT56 TMEM128 C17orf58 CREB3L4 MSH5 NEDD4L CDK18 ATOSA CNST DNAAF3 ZNF37A CLDND1 ZNF180 NAE1 VCPKMT BAG5 USP19 AKAP8L SERPINA1 UCKL1 SMARCC2 MYD88 RNF7 NR3C1 FAM219A HCCS THBS3 ZNF202 NUP155 BCAR1 CLEC16A CLINT1 VPS36 PLRG1 ZNF266 SUV39H2 POLL YIPF5 PAK4 SUMO3 CRYAB DGLUCY PEX1 CLASRP USP5 C12orf57 SBSN CTNS PEA15 USP1 AMN1 ZBTB35 PBK SKIL PRELID3A MTRR METTL23 RABL2A RWDD3 RAP1B OXLD1 STARD3 ZCCHC10 TLE1 PEX5 AURKA CD4 POLR1H DERL2 BCL7A CPEB2 PCMT1 TFDP1 RPE CFL2 RHNO1 APEX1 TMEM138 PTPRU EPB41L2 IARS1 SDCBP TTPAL GDAP1 DAG1 PPCS MED15 ADD1 NDUFB11 FHIP1B SPATA18 NFU1 PLEKHH3 NTAQ1 MADD RFC5 DFFB ZNF155 RAB29 STRA6 SEL1L3 UFD1 UPF1 MICA FAN1 MRPL10 TUBA1A ST3GAL4 CARF DHX16 PPP4C SLC44A3 SNX21 TRPT1 ZNF610 HAUS4 MFSD12 RASA2 ADAMTS14 STX10 C16orf95 HMGN3 ZNF334 UBE4A ZNF248 COMMD5 ZNF84 FAM111A CKAP2L ZNF484 PPP1R8 CEP164 FAM3C DIS3L2 PVR ALS2CL USP46 LYPLA1 APAF1 TTC23 TEAD2 GSKIP MITF SPART CDC25B P2RX4 CYREN FLNB FZR1 TSPAN17 CENATAC ALKBH2 PNMA8A AKAP9 TDRKH SNX17 PPP1R2 FIGNL1 KLF6 NRM GOLGB1 TTC1 PTBP3 RCHY1 ACY1 ZNF664 AGTRAP UBE2D3 ZRANB3 KREMEN1 DMPK NUDT1 LDB2 ZNF502 ARL5A FAM3A SEMA6D NCK1 ATF7 TCF7L2 ARHGAP11A BICD1 MID1 DENND5A FRMD6 SKA2 ZNF550 ZNF689 HNRNPLL CLTC MMP24OS BUD23 ELOVL1 KLF7 ATPSCKMT ENY2 EIF4ENIF1 IRF3 GPX8 SMIM29 RNF170 SLC50A1 PUM1 SRRM1 RMI2 RBIS TMEM9 TCAF1 LDAH NRP2 MIS12 SLC66A1 MRPL21 ZNF341 BRPF1 DDAH2 SLC35C1 UBE2T P3H1 PICK1 ZDHHC4 SS18L1 LSS RBMS1 ARPC4 PSMC3IP SERPINB6 CPM MRPS27 OGFOD3 XRCC4 MAP4K5 MOCS2 ZNF234 DAZAP2 MLX NOL8 MIB2 ADGRG1 ZNF146 LPXN TRMT2B LRBA ZNF559 WDR20 PITRM1 ISG20 ZNF837 UQCRB NEURL4 GGA1 CRELD2 ZNF566 FBXO43 SLC35B2 PPP1R3F NDUFS5 CTSA ZNF229 ACTG1 HNRNPH3 HMBS ZNF195 DOCK7 TAGLN USP20 TBXAS1 FAAP100 SH3D19 HNRNPH2 SH3YL1 RECQL ZNF24 SH2B1 PPIE ADARB1 ZNF501 CLIP4 KXD1 AKT1S1 NREP CHCHD5 SEC14L1 ANTXR2 ACAA1 SIGMAR1 CSNK1A1 PLIN2 PRPS2 SNX2 RAB13 GPRASP3 LETMD1 VRK2 TRAPPC6A GAA TAX1BP1 MARVELD3 YBEY TBCE KPTN TMPRSS4 MIX23 PHYKPL NHLRC3 PPP4R3A DGKA BEND7 C20orf96 BUD13 SKA1 SLC35B3 DDX46 SLC11A2 NME4 CNOT4 ZNF285 SUCO HUS1 TFG MTRES1 CELF2 CFAP97 NDUFB8 PER3 BZW2 C6orf136 TMEM139 ARFIP1 NDOR1 FAM193A GMNN PEG10 TMCO6 CTSB PAXBP1 NPL HARS1 MEN1 PEX11B PLD3 ZFYVE19 SYNCRIP ATP2C1 RANBP3 CNBP KMT2A PSME1 METTL13 NOLC1 PGS1 BCL2L11 TSEN15 TMEM134 TESC CETN3 COMMD6 UBL7 NFKBIL1 EPOR PIGA DOC2A RAB34 METTL6 POLR1G TMEM169 HCFC1R1 VPS45 AP5S1 IL32 USP8 AAR2 INTS8 ARMCX4 SLC22A17 PMS1 ITGB6 ACTL6A TNRC6C SSR3 FANCA CNOT8 PSMD10 MAMDC2 LMNA KLK5 CLDN12 COPB2 SINHCAF PSMA4 ANKLE1 ZNF260 N4BP2L2 TTI2 TADA3 HINT1 WNK1 CTSL TMEM70 ATP5MC1 RNASEK LCLAT1 CHD9 BANF1 CAMK2D NUF2 ATAD2B VANGL1 PTGES2 RUFY2 RNASE4 AKTIP ATG4D TSEN2 ZNF630 WDR83 EDF1 RBBP8 EIF4B SP140 RACGAP1 MORC4 ZNF43 TCF4 PAIP1 STAT6 TMEM218 IMPDH1 PRNP DCAF4 CYRIB TUT7 CFAP410 CNOT1 MTRF1L CCT8 ZNF511 ADAM15 ZNF33B PQBP1 TMEM80 SP100 HNRNPU UFSP2 NCOR1 LRRC23 TIRAP PEDS1 TOM1 PHC3 ENTPD4 CCDC51 GAR1 GORASP1 PAQR6 TCEAL1 SEC61G FASTK GLT8D1 SH3GLB1 HAP1 KHNYN CLCN5 HES6 PRC1 LAMA4 ZNF674 ATG101 NME6 ARL6IP6 WWOX DMAC2 OSBPL9 NDRG2 ST6GALNAC6 HAUS1 OS9 CPSF7 ENO3 TRMT10B PES1 SPHK1 CCDC90B ELOVL7 IKZF2 UBE2I ERICH2 DHX40 PACRGL KRT8 ZHX1 PRKD2 NMRAL1 IFT52 RPL13A CAAP1 ALG13 AKR1E2 ZFYVE27 CWF19L1 RMP64 TANC1 ELOC SNX3 CD274 DSP HNRNPM MGAT1 ZBTB7B POLR1B DNAJC16 MYNN POLG WDR4 SMIM22 MYCN CD40 DISC1 UBA52 DBNDD2 POP1 ANXA2 NAPRT DUT RDH13 CNN2 ST3GAL3 NSUN4 CCDC74A ARL6IP4 ZNF621 TSEN34 FKRP CAPS METTL5 FAM193B PIP4P1 TYW5 CDON UBE2V1 PKM GPR162 ESRP1 ZNF761 MCMBP PLA2R1 CDC42EP3 EZH2 ING4 SLC35G2 PARD3 ATRAID CALHM2 MED20 ODF2 SPIN2B FAM227A PIF1 WHR1 HDAC9 PHF8 NAA10 MYB GPN3 QTRT2 SIKE1 MRE11 AFDN GLMP SAMD9L TJP1 NOP56 ZSCAN18 MAPK7 VCF2 CPEB3 DPH5 SNX12 SERHL2 NKAPD1 CSRP2 PPP1R9A ZNF30 ELMOD3 COP1 CYB5D2 DEDD2 RMDN3 ZC3H14 HES4 MFAP3 TMEM175 MRPL55 CASP7 NDRG1 PLAU JADE2 TPD52L2 SCHIP1 STX16 PIDD1 CPXM1 ATG16L1 BPTF TMEM230 VPS52 AIP UNKL NARS2 GPR107 PGAP2 RBM10 GOSR1 GSTCD EPGN CRCP HM13 ATXN2L CARS1 PIGT MT1F KLC4 NAA60 BMAL2 C12orf43 VIPAS39 RAB15 MLF1 ATP6V0E2 BTF3 C15orf40 DMKN RANBP6 ATP6V1G2 DENND10 RGS9 TMEM254 FASTKD2 RPSA B9D1 RPL17 NLRX1 CBFB BAG6 ITPR1 SERPINB8 MLKL CCDC80 HSD17B10 PLPP2 TCN2 ARID4A PARN AFG2B RSPRY1 ARMCX5 GSTK1 SLC43A3 SPIDR MDM2 GPS1 AIRIM DAPK1 CCDC198 PPFIA1 POMT1 HILPDA EEF1D GSG1 TRRAP CEP41 NUDT12 PLPPR2 TBC1D7 NCEH1 FANCL EOLA1 TUBB FLYWCH2 PTGS1 UQCR10 SNX19 NTMT1 PDCD6 CAPG NPHP1 AP3B1 RAD51C MTFR2 KHDRBS1 NIPA2 EIF3C CDKN2B PARK7 HMOX2 AAGAB UBAP2L ACSF2 TRERF1 B3GAT3 ZNF641 IL15 TMEM170A CNR1 ZC2HC1C TOP3B CASP8AP2 SGO1 TRAPPC2 BCL2L1 PLEKHB2 TEX9 SLC9A6 MTHFSD SMG7 STAT3 MFAP4 CAB39 JKAMP CDK10 ARHGDIA LPIN3 NEIL2 SUPT7L CCDC120 C18orf21 ZCCHC9 CASP9 CPVL FBXL6 ZNF33A AFAP1L2 ENPP2 TRAPPC3 RAD54L CCDC7 ZNF557 CENPW HSD17B4 ERBB2 CANX DDX17 RNASEH1 TMED4 KDM2A ENOPH1 HEY1 UFM1 BFSP1 BRD8 JMJD4 SNX14 MED21 HNRNPC UPRT BPNT1 TCEAL3 CKS1B ZBTB48 ALDH18A1 LIG1 ATP8B3 NUDT16L1 SIGIRR TRIM7 MRPL11 ZCCHC17 SPATS2L KRABD3 SETDB1 SMC2 SEMA3B RNF146 TUG1 IGFBP3 BOC PCSK9 SKIC8 CES2 WDR73 TC2N CHRNA5 LAT2 ZGPAT PIR ZNF454 HMGA1 SHISA5 NLRP1 RIOX2 KRABD4 PACS2 EPS15L1 HPS5 ZMYND8 SLC36A4 CPNE1 B3GALT5 NCOR2 TMEM106C NUDT4 TRNT1 HELLS PIGBOS1 NAT1 SMTN USP9X TMEM126B IFTAP CAP1 CABYR THRB MAFF CFAP251 LYN TBC1D22B CCDC125 SMARCA2 YAP1 MKNK1 RSRC1 RARB RPP21 GABPB1 BRCA1 ATP5PF SPATA6 KAT6B IFI6 SPRY4 XRRA1 KIF2A DBI ZKSCAN7 TXNL4A FUT2 CCDC32 RTEL1 AK2 ASTE1 PPOX SUPT4H1 MAP3K9 GNL3 FXN PRDM10 ATG4C CCNC ECI1 GULP1 HYOU1 PTPDC1 SNX10 RB1CC1 ERI3 FLAD1 SCARF1 LYRM2 EDA TYSND1 PMEPA1 STIM1 NKIRAS2 PHOSPHO2 ODC1 VDR TSPAN4 NFIL3 UCK1 TRAFD1 ZSCAN9 RELL2 ZNF227 HPS4 ADPGK VEGFA DAP3 U2AF1L4 ARMCX2 EDEM2 DEF8 RAD52 ADISSP SCNM1 ANAPC11 DCTD RBM14 RAB43 BCL11A TAF6 ZBTB44 TGIF1 ANAPC4 THAP5 TSNAXIP1 RAN DDX11 COX14 NDUFAF7 TMEM177 NFATC4 SLC37A4 G6PC3 TGDS USP43 DKC1 MTCH1 HELQ HYDIN AADAT ARF1 PRMT5 PHETA1 PLAGL1 CDK11B HYI ORC1 MRPS14 ZSCAN26 TCEAL4 ANAPC10 TLE3 POLM JPT1 PSMA6 YIF1B TTC31 SLC39A11 ABCB8 PHPT1 FNDC3A ARRB2 GORAB GGT1 ORC6 PTK2 NECAP2 ANAPC15 THYN1 SDR39U1 PUDP LTBP3 ZKSCAN8 ARHGAP22 TNFAIP3 MRTFB RIPOR3 COX7A2 THTPA NETO2 EIF1AD ERC1 APOE PML WDR89 IQCC TWF1 ZNF302 DCAF11 EEF1AKMT2 TGIF2 SEC31A SIRT3 PARP2 PRDX1 ZNF707 COPS7A SHF ATG9A DNASE1L1 IRF2BP2 OCIAD1 NEIL1 GLRX TAF12 IL4I1 POLR2H RO60 OTUD5 YWHAZ SEC23B MRPL24 ABHD11 ZNF518A CEP170 PDHX GEM STX4 SLC6A9 SNUPN CCAR1 FBXW8 FBXO44 C19orf47 ARHGAP26 WDR26 AFMID APTX CDIP1 RPP38 MED18 FGFR1 CDKN1C TM2D2 SLC52A2 TJAP1 ANAPC16 DMXL1 STK25 MRPS2 CTNND1 NRXN3 C18orf32 ZNF34 USF1 DYRK1A UPP1 DDIT3 RCAN1 LARP7 ZNF276 GALK2 PAN2 RGS5 SPPL2B PWWP2B MAPKAPK3 CSPG5 NCOA3 SEMA4A PRKCSH CNTLN RPS15A TRIM3 ING1 MSTO1 KCNH1 IKBKB RNPS1 MORC2 STARD4 DUS4L LSM5 WASHC4 TRPS1 AKT2 ZNF135 SENP1 ACOX1 AIF1L RPS14 POMGNT1 GRINA PBX4 TXNRD1 TRIM5 ACAD9 ADRM1 PRSS21 NF2 ULK3 ATF6B TSLIG1 GAPDH MLH1 SLC25A25 RFX5 MIA2 PCDHGA11 AHCYL1 MAPK10 ZBTB17 PCDHGC3 ACTR6 MCM8 ANKRD42 KDM6A EHHADH FRMD5 PSEN1 FUS STRADA ZNF638 ZNF688 CREM TAF15 CHMP1A DHCR7 PABPC4 POLR2F SLIT2 RBM12 RPP25L BCS1L INPP4A SSBP1 RCC1 CALD1 JADE1 SAMD8 CNKSR1 GEMIN8 CYBC1 ATP5MF SYT14 FGFR2 ZNF827 POPDC3 ZNF74 TEX264 RPP14 PCDH7 SFI1 EXOC1 IKZF5 BACE1 CCNO ASB9 MAP3K4 ITPRID2 ABTB1 RAB23 IDUA PPFIBP1 ANKRD6 VDAC3 YPEL5 ATG4B AP1G2 NAT9 TANGO2

Column: 41598_2022_24147_MOESM8_ESM.xlsx-hFK1__hFK2-GeneID; 41598_2022_24147_MOESM8_ESM.xlsx-hFK1__hFK2-geneSymbol
Caption: Supplementary Table S6
Genes (1309): TRAFD1 TTC1 SLC35A2 SPECC1 FRMD5 ZNF74 MED18 EHHADH WDR4 SETDB1 KMT2A HEXIM2 COPS7A PCDHGA11 MAP3K9 TRAPPC6A BANP PCSK9 TMEM106C EIF3C ZSCAN26 PITRM1 STIM1 ZNF559 LAMA4 SUPT7L TRIM17 FUZ UCK1 SIGMAR1 PARK7 IGFBP3 NETO2 RIOX2 MICA PLPP2 PACS2 CELF2 TSEN34 FAM111A DGLUCY TDRKH THUMPD3 NUF2 CASP7 GMNN NPEPL1 LRRC20 DMPK SLC52A2 CASP8AP2 SUV39H2 SRRM1 ZSCAN18 TRAPPC2 NREP HYOU1 MIX23 ASB9 SIGIRR RARB ZGPAT SEMA3B LSM5 BEND7 ZNF79 SLC35B3 TBC1D7 CFL2 IL4I1 PWWP2B CYBC1 TCEAL4 GNL3L STX4 COL18A1 ITPRID2 CEP164 GSKIP CDKN1C PEX1 ATXN2L POP1 ACAD9 CNTROB EEF1AKMT2 DDX46 HNRNPC NDUFB11 PAN2 FBXW8 SUMO3 ITFG2 METTL5 ERBIN ZFYVE27 C6orf136 NOL3 ZNF550 CAAP1 CCND3 SHF TMEM218 HEY1 NDUFAF7 ARFIP1 RSAD1 CKS1B ERBB2 ZNF638 KRIT1 TBC1D22B ERC1 NECAP2 NDRG1 JADE1 APTX CHCHD7 AIRIM RPP14 ALG3 CTNS ARHGAP26 CTSL RASA2 HPS5 ADGRG1 ALG13 DNAAF3 NTAQ1 NKIRAS2 ARHGAP22 SLC35B2 PEMT DKC1 NRXN3 PRELID3A BRCA1 ATP8B3 PLA2R1 COX7A2 ATOSA ELOVL1 PRKAR1A ATP5F1A ABTB1 BTF3 RNF7 CNST CCAR1 RB1CC1 ABHD11 TAMALIN ICAM2 FXN IMPDH1 GSTT2 CLEC16A MAPKAPK5 CCDC136 DAG1 TESC MAMDC2 ZBTB44 ZNF669 FAM185A MRPL10 ATG4B RACGAP1 ZNF566 DYRK1A NHLRC3 ZNF285 ZKSCAN8 PACRGL ZNF630 KDM2A ZNF641 NUDT4 CFAP69 PTBP3 B3GALT5 ARL5A RCHY1 MAPK7 APOM GLRX PKM PIGA RAB5IF ZNF146 BDNF GOLGB1 ZCCHC7 GAPVD1 SPATS2L ATP13A2 PLAGL1 SLC36A4 ZMYM3 ZNF266 USF1 ACAA1 HAUS4 DIDO1 FAM3C SERPINA1 BUD13 ZNF664 MIS12 C12orf57 USP9X AFDN MORF4L1 SERPINB8 SYTL3 TEAD2 ARRB2 NAT1 STARD3 ODF2 ARSA ELOC PLPPR2 DERL2 UFM1 INPP4A FOSL1 UPRT PQBP1 ZNF34 MORC4 SH2B1 SOCS2 CALHM2 TGDS RPA2 VRK2 MRPL21 ARL6IP6 BCAR1 APAF1 BPTF TMEM177 NRP2 PTPDC1 C18orf54 GAR1 ZBTB48 MCM7 NDUFB8 RNASEK GAA LAT2 CPT1C CCNC ZDHHC4 ZNF155 NDOR1 WDR26 C1D CRCP KIF2C IKBKB MLF1 HMGA1 NUP98 CTSB ATAD2B JPT1 CD40 PTPRU TXNRD1 RWDD3 EIF6 STOML2 PRMT5 DEF8 TTLL3 RPL17 ZNF827 PRC1 LPIN3 FAM193B HPS4 IKZF2 PTPN13 SAA1 DDX11 PHF8 ZCCHC10 TMEM126B STRADA GAPDH ZNF302 ZNF195 PEG10 CDK11B NMRAL1 NRM PVR RNASEH1 IFT81 TSLIG1 HDAC9 PSMD13 CDK10 RMP64 ATF6B HINT1 MIER1 TBXAS1 TUBB DUT PPP1R2 DUS4L SDR39U1 UQCR10 ZFYVE19 STARD4 CSPG5 STRA6 RAD51C RO60 GPRASP3 AURKA RPL13A RNF170 CWF19L1 FAAP100 TC2N MCMBP NCOA3 NEIL1 ZMYND8 HMGN3 RPSA DMXL1 LYRM2 ATP5MF CABYR THRB CALD1 PARD3 RNF146 BRD8 DNAJC19 ITGB6 TOMM5 SNX3 ANKLE1 SPART VDR SKA1 TMEM230 ACOX1 ZBTB7B BCS1L CDON ADARB1 CASP9 RBMS1 INTS8 KIF2A YIF1B TMEM80 BMAL2 RNF214 PSMD10 SH3D19 CD151 OCIAD1 KHNYN BCL2L11 RAD52 CNOT4 TAF1 PLIN2 NRP1 SLIT2 ADAMTS14 PPP2R5E AFMID SIRT3 KDM6A DPH5 B3GAT3 RFX5 MED15 SF1 PTGES2 TRPT1 CCDC90B RPL6 DDAH2 GPX8 ACTR6 HNRNPH2 PARN TMPRSS4 ZNF501 TBCE STAT6 HUS1 VCPKMT CEP41 PLEKHH3 RNASE4 NUDT1 MRPS14 IL15 AFG2B CPNE1 UBE2I HELLS MRPL9 SCARF1 RMI2 BANF1 TSNAXIP1 NOLC1 CSRP1 TIRAP U2AF1L4 MSH5 GALK2 NEMP1 ANAPC15 ZKSCAN7 SPRY4 BOC SKA2 NOL8 MAP4K4 MSTO1 KLF7 SEC23B PFDN6 SYNCRIP FAAP20 AMZ2 CREB3L4 ATRAID ZNF707 PRKG2 COPB2 ENTPD4 CPM PPP1R8 DSP CXXC1 G6PC3 ADAM15 UBE2J2 MCAT DISC1 RFC5 PSMA4 PRKD2 NME6 FAM156A GORASP1 RIPOR3 SLC66A1 MITF CNBP DDIT3 HILPDA MRPL55 LSM1 IRF2BP2 DHX40 ZNF260 SMIM30 MTHFSD RPUSD2 PLRG1 RBBP8 CCDC7 SLC6A9 MLX ATPSCKMT GSTCD SPIN2B CEP57L1 FASTK ZC3H14 USP46 MZF1 MBD3 CHLSN HCFC1R1 RPP21 CYRIB HAUS1 RAB23 STX10 CDK18 INTS2 ANAPC11 TOP3B NFIL3 TCAF1 STK25 GEMIN8 TADA3 AP1G2 C16orf95 U2AF2 PBK EGFL8 IFI6 ARPC4 RGS5 DEDD2 MMP24OS GEM CDC42EP3 CLASRP TTC23 LIN54 RCAN3 MYCN TRIM24 MLH1 KLF6 CHCHD5 PLAU DHX16 NDUFS5 RMDN3 FBXL6 THBS3 PIDD1 CASP8 SLC12A4 CREM TWF1 TPM1 ZNF341 HES6 TGIF1 SINHCAF ZNF688 TMEM170A SH3GLB1 PPFIA1 ZNF229 GNL3 CLIP4 ZNF84 CPVL TCEAL1 NIPA2 AIP SP140 TXNL4A PPP4C IFTAP DOCK7 TAGLN TRIM13 CCDC51 COMMD5 PGM3 FAN1 ZNF234 NME4 PRDX1 ADD1 ZNF202 TRMT2B SLC11A2 CNKSR1 NSUN4 KREMEN1 MTRES1 KXD1 POMT1 STOX1 OSBPL5 ATP5PF MRPS2 ING4 SAMD8 AKR1E2 PIR ZRANB3 TRIM45 ZBTB35 TENT2 ANKRD42 C17orf58 TEX264 TMEM254 FASTKD1 RBM12 PUDP DMKN MRPL11 ANAPC16 VANGL1 TNRC6C AUP1 SCNM1 NAPRT MIA2 CEP170 TYSND1 CCDC80 ARHGDIA CARS1 CLDN12 TRPS1 MED4 SLC50A1 TSPAN4 DAP3 PDPN RELL2 ZNF180 ZNF761 GRINA NAA10 SMC2 ZCCHC9 ORC6 CUL7 CAMK2G OSBPL3 HELQ PPP4R3A KLK5 NPL GPN3 COMMD6 PMEPA1 DBI UPF1 TCF4 PEX11B PABPC4 RAN CETN3 ST6GALNAC6 FAM47E PEDS1 MORC2 SPATA18 KCNH1 DNASE1L1 LCLAT1 HNRNPH3 MFSD11 VIPAS39 ACSF2 FANCA SMIM22 TMEM138 ZSWIM8 BAG6 OXLD1 HMBS RBM14 MPP1 STMN3 N4BP2L2 SPINT1 RGS9 BABAM1 RSRC1 GSTK1 VPS29 ZNF276 SGO1 MEN1 PIGT PIGBOS1 HES4 ELOVL7 TMEM175 GORAB PCDH7 XRCC4 ST3GAL3 ZNF454 CPEB2 YPEL5 PPIE ASIC1 GMPR2 ZCCHC17 MLLT10 NR3C1 TEX9 GLT8D1 NCEH1 ATG4D UBE3B ELMOD3 ZNF674 VEGFA PTGS1 ZNF37A CAMK2D PCMT1 BCL7A AGER POLD4 SLC9A6 AIF1L TRAPPC3 C18orf32 CCDC32 TTPAL CNOT1 PIP4P1 SMIM29 ACTG1 SYT14 RAB29 PPFIBP1 CANX RBM10 MIB2 MKNK1 TPD52L2 MAPK10 SKIL COX14 NAT9 CCDC198 EPOR DENND10 TSEN2 OXSM TRIM3 LTAP1 TMEM128 EDF1 TRIB2 ZNF30 ARHGAP11A KYAT1 PAXBP1 RTEL1 POMGNT1 ANTXR2 PDCD6 MID2 BFSP1 PDE4DIP TRERF1 VDAC3 DCAF1 CTIF SMG7 ETF1 UPP1 MAFF YIPF5 MTFR2 UQCRB PEA15 IKZF5 FZR1 DNAAF19 ANAPC4 NEURL4 AKAP8L SLC43A3 TMEM8B CNOT8 CSNK1A1 ESRP1 UBAP2L ENPP2 TRRAP ENO3 SLC22A17 RDH13 TM2D2 DNAJC16 PRSS21 LDAH KRABD4 MYNN HNRNPM DGKA APOE BPNT1 WNK1 HSD17B10 ZC2HC1C ADAR SERHL2 ATP5MC1 HM13 RUSC1 CNN2 KLC4 TJP1 CDC25B USP43 ATG16L1 AMN1 POLM MFAP3 HARS1 EDEM2 ATG101 ECI1 RNF185 C20orf96 CD109 CGREF1 ST3GAL4 C12orf43 NDRG2 CDV3 PPCS NARS2 MOCS2 ADPGK RABL2B PRNP C1QTNF3 MGAT1 CYB5D2 BMP4 UBE4A FASTKD2 TMEM169 CRK LTBP3 SP100 ATP6V0E2 TYW5 LRBA IARS1 USP20 ACTL6A GPS1 SLC35C1 SUPT20H PPOX RPL38 PHYKPL PHPT1 ANXA2 SEC14L1 RAB43 MCM8 USP5 MFSD12 LPXN MRTFB TMED4 EIF1AD AP5S1 NFATC4 WDR89 SOX6 CTSA FLAD1 CLDND1 CLP1 AKT1S1 IQCC TRO UCKL1 PBX4 WT1 STX16 TANC1 LMNA ING1 AAR2 PLEKHB2 CTNND1 GGA1 TFDP1 TMCO6 TOM1 RSPRY1 HNRNPU RAB34 OSBPL9 SDCBP PER3 NCOR2 TCEAL3 TAF15 LRRC23 RABL2A PAIP1 BAG5 TLE3 SLC38A1 DAPK1 RECQL MICAL2 SCHIP1 C19orf47 FLYWCH2 PARP9 RPS15A THAP5 MDM2 YWHAZ RANBP6 EOLA1 NFU1 SIKE1 ANK1 GPR156 MYD88 ARHGEF40 FNDC3A RPP38 BICD1 IFT52 GPR107 SPHK1 UFD1 CUTA DBNDD2 BBS4 TAF12 SNUPN CFAP410 GLYATL1 MT1F CHST11 VPS45 NTMT1 VCF2 SMARCA2 TCF7L2 NOP2 PHRF1 FIBP SAMD9L EIF4B ENY2 ZNF227 VPS52 ZNF484 PML ZNF511 SSR3 MADD NAA60 JKAMP RBIS HNRNPLL BRPF1 UNKL MAPKAPK3 POLR3F CES2 DFFB ARMCX4 PUM1 NCOR1 PSEN1 ASTE1 TMEM9 TLE1 GDAP1 FIGNL1 SLC39A9 PPAN-P2RY11 DIS3L2 MED20 TMEM70 MRPS27 PTGES3 ALKBH8 DCTD SNRPD3 TSN TGIF2 CNOT6L NUDT12 TCN2 PRKCSH RPE FUS NLRX1 MTCH1 SLC25A25 ERI3 CHRNA5 SEC61G RHNO1 OS9 INTS14 ZNF334 KHDRBS1 PSMA6 CLTC XRRA1 TUT7 IDUA RANBP3 LSS ANKRD10 NCK1 DCAF11 NDUFV1 GGT1 USP8 RAP1B BEX2 TNFAIP3 WDPCP SNX12 POLL TSEN15 ARL6IP4 LIG1 SNX10 ZNF33B POLR1B CIZ1 SPPL2B ORC1 METTL13 CENPK DDX17 CPEB3 ARHGEF9 SNX14 AP3B1 PARP2 ARMCX5 GTF3C1 FAM193A P3H1 AGTRAP FGFR4 KPTN PGAP2 CPXM1 GON4L ZHX1 SHISA5 MTRR CAPG SPATA6 FUT2 WWOX TTI2 TTC19 ZNF135 TUBA1A PSME1 PEX5 PHC3 HSD17B4 YBEY HERPUD1 CBFB RBBP5 GBF1 LYPLA1 EIF4ENIF1 POLR1H RPS14 FHIP1B YAP1 WDR73 CSRP2 BACE1 MAP3K4 TFG CCDC66 GULP1 MRPL24 PMS1 CAPS ALS2CL UBL7 CCNO RCC1 ITPR1 ALKBH2 ENOPH1 TJAP1 THYN1 FECH RAB15 MAP4K5 POLR2H TMEM134 CFAP251 ITFG1 HYI ATG4C SLC44A3 LARP7 RPL10 UBE2T CHD9 VPS36 IFT56 WHR1 FAM219A SLC37A4 ZNF837 FGFR1 WDR83 AKT2 CPSF7 AOC2 BORCS5 MDP1 CCT8 ZBTB17 FBXO43 PTK2 GPR162 C15orf40 ATF7 LCA5 ALDH18A1 TRIM5 KAT6B POLR2F THTPA PLD3 IL32 JADE2 TANGO2 BCL11A SEMA4A RCAN1 SSBP1 GLIPR2 DENND5A EPB41L2 PICK1 ARF1 EPS15L1 LETMD1 PAQR6 TSPAN17 ATG9A WIPI2 ZNF24 MRE11 TMEM205 METTL23 POLG SMARCB1 ISG20 FGFR2 ADRM1 SLC35G2 AK2 PPT2 RPP25L SMARCC2 CMTM1 SNX2 SENP1 PPP1R9A ABCB8 CCDC125 CARF SLC10A3 ANAPC10 UBA52 LYN BCL2L1 PHOSPHO2 CHMP1A ZNF33A FLNB ZSCAN9 CLINT1 AKAP9 GOSR1 CCDC120 NF2 ATP2C1 ZNF621 NHERF2 KRT8 PPP1R3F SH3YL1 TTC31 SUCO EZH2 TRIM7 ACY1 PEG3 PRKAR1B MED21 AAGAB AFAP1L2 UBE2V1 SLC16A3 PCDHGC3 ANKRD6 MBD4 SUPT4H1 CAP1 BCL2L12 OGFOD3 SERPINB6 ARMCX2 NFKBIL1 ULK3 FBXL19 PRPS2 FANCL DHCR7 NEIL2 NECAB3 CYREN FRMD6 EMC6 ZFAND1 PIGG NR1H4 PAK4 MRPL52 FASTKD4 ZNF502 CENATAC MYO9B WASHC4 BZW2 TMCO1 CENPW EEF1D TRMT10B SMTN DCAF4 PRDM10 BUD23 COP1 SNX21 SEC31A POLR1G RAD54L PSMC3IP ATRNL1 TAX1BP1 CCDC74A TNFRSF10B ZNF627 TMEM139 SNX17 NUB1 TBCK UBE2D3 CRELD2 PASK PGS1 TUG1 MTRF1L NUP155 ADISSP IRF3 TAF6 OTUD5 EXOC1 RAB13 SPIDR HCCS APEX1 ARMC7 GLMP DMAC2 POPDC3 CDK5RAP2 SNRPB2 SNX19 AHCYL1 NPHP1 SFI1 C18orf21 ODC1 CRYAB DOK3 FAM3A JMJD4 ZNF518A NOP56 GABPB1 MID1 STAT3 FKRP SLC39A11 QTRT2 CFAP97 ZNF101 CHST12 CLCN5 ELF3 PHETA1 EDA LDB2 NKAPD1 MLKL PLD2

Column: 41598_2022_24147_MOESM8_ESM.xlsx-WT11__hFK3-GeneID; 41598_2022_24147_MOESM8_ESM.xlsx-WT11__hFK3-geneSymbol
Caption: Supplementary Table S6
Genes (1274): HMGA1 FAM111A SPINT1 RPS10 SAA1 PAQR6 ZC3H14 GNL3 EPOR GON4L PPIE C16orf95 BOC ETF1 MIS12 SMC2 ARHGDIA PPCS MOCS2 KRT8 NDUFAF7 DEDD2 ATP6V1G2 GPN3 SNRPB2 IFI6 SERHL2 BCL2L1 ELOC CTSL MRPS14 PQBP1 ZNF33A RPL38 MCAT ABTB1 UBL7 ZNF816 PHETA1 GLT8D1 RECQL NDUFS5 TWF1 MRPS27 POLR1G CDK10 DEF8 C12orf43 PLCD1 PPP1R3F SLFN11 ENY2 STARD3 TXNL4A PMEPA1 TMEM177 PLCE1 IMPDH1 GLIPR2 KRABD4 TRERF1 RPL10 OSBPL9 PPP1R9A ARSA HCCS CAMK2G KREMEN1 TAF15 ALKBH2 NR3C1 MBD4 SLC25A25 CDON NRXN3 CLDN12 GLRX DCAF11 ANKRD10 RBBP5 CNST AMZ2 NMRAL1 SLC38A1 SH3YL1 TOM1 SYTL3 ATG4D ZSWIM8 NECAB3 CLIP4 NME6 SIKE1 PRC1 SSBP1 TMEM106C ST3GAL4 FAM227A INTS2 TRNT1 DGLUCY METTL5 NME4 MORC2 ZNF84 ELF3 FAAP20 TAF1 ZNF484 DNAJC19 TTC23 DMPK FASTKD4 ANKRD6 USP19 CNTLN SDCBP ZBTB17 TEAD2 HNRNPH2 NARS2 WDR73 EIF6 THTPA PSMA4 SMIM30 CDV3 SUV39H2 RNF214 MLH1 IKZF5 FAM193A TSLIG1 SKA2 SNX2 ADRM1 PBX4 MED21 LSM5 CEP170 U2AF1L4 NUB1 TRPT1 TSPAN4 PDCD6 LAT2 EIF4B FECH TMEM9 CHRNA5 ARHGEF40 PRPS2 SLC6A9 TRAFD1 AKAP9 FAM185A ZFAND1 ANKRD42 ALKBH8 TTI2 NTMT1 DSP TRO SNX12 BICD1 RPL6 FGFR2 PLD2 NUDT1 TAF12 PTPN13 VPS36 TMEM161B WASHC4 CBFB ZRANB3 CYRIB RASA2 BRPF1 AKTIP MAPKAPK3 PSMC3IP CD109 CYBC1 ZNF341 POLR2H ACTL6A ZNF195 ALDH18A1 FBXL6 ZNF248 PAN2 CWF19L1 KLF6 FANCA CD151 KHNYN TJAP1 GNL3L BRD8 HINT1 TAMALIN RANBP6 TXNRD1 SKIC8 TBC1D22B SHISA5 ODC1 HDAC9 VIPAS39 ZKSCAN7 TRAPPC3 BAG6 PITRM1 RCAN1 ZBTB35 PHF8 DBNDD2 TMEM80 CFAP251 COPS7A CLCN5 CRELD2 NFU1 SLC36A4 OSBPL5 IFT56 CHMP1A TMEM138 BAG5 MAPKAPK5 RSAD1 ARL5A RAN SERPINB8 UBE3B CARS1 DENND5A CLASRP ARMCX5 WDR83 ZNF518A ATG16L1 CXXC1 TBXAS1 HMBS ITPR1 EFCAB11 HM13 RCAN3 ASB9 NUDT12 CREM MAFF PRKD2 ATOSA ZHX1 NAA60 MBD3 PKM RBM14 SAMD8 DGKA DAP3 SLC11A2 ATP2C1 ZNF180 CARD14 INPP5J RPP25L ZCCHC7 TBCE RPSA TTLL3 SLC66A1 CENATAC SUMO3 SPECC1 TMEM254 MLX TANC1 ATAD2B MIER1 RNPS1 RIPOR3 CSRP2 RWDD3 VPS29 NUP155 OXLD1 DMKN MAP3K9 JADE2 TEX264 PAIP1 PPP1R8 CLTC MRPL10 NUP98 HSD17B10 BZW2 MICAL2 IQCC TMEM218 IFT81 ZCCHC9 SH2B1 GLMP GOSR1 CALD1 EXOC1 MRPL52 UBE2J2 NOP56 RBMS1 APTX GEMIN8 MDM2 PUDP PPP4R3A ZNF276 CCDC90B FIGNL1 ZSCAN26 TYW5 MSH5 CPT1C ZNF638 ZNF695 DUS4L TAF6 TLE1 THAP5 KIF2A PHOSPHO2 ATP5MF ABCB8 NAA10 EEF1AKMT2 IFTAP ANAPC10 FBXO43 GGA1 SPIDR USP43 ZCCHC17 CYB561D2 PPFIBP1 HPS4 MTRF1L SLC35B2 BPNT1 WDR4 ISG20 PIGA TTPAL C20orf96 NUDT4 C19orf47 NF2 ADGRG2 UPRT C1orf122 UBAP2L STOX1 YBEY TMEM205 YAP1 TRIM24 ARHGAP26 DDX17 ATP5PF GMNN RPP14 PEX5 IDUA LSM1 IKBKB PPOX ZBTB48 PRDM10 ENOPH1 BFSP1 PRELID3A AFG2B ADAMTS14 ARID4A DDX11 ZNF641 TENT2 MRPL21 CFL2 HES4 CCT8 RIOX2 ATG4C POPDC3 PGAP2 TFDP1 DAG1 USF1 OSBPL3 ATP5F1A AAR2 COX14 AKT1S1 ACSF3 PRKCSH CDK18 LYRM2 TJP1 TRMT10B CHD9 MITF TRIM7 APOE GOLGB1 ALG13 ZBTB7B SHF NUDT16L1 SPART ZNF260 C17orf58 FAM3C NDUFB8 RPP38 TAX1BP1 DNASE1L1 APEX1 FAM156A GSTK1 COMMD6 RAD54L CDK11B ZNF669 BCAR1 ZNF688 MAGED4 MYO9B BABAM1 ZNF30 POLR1B STAT3 RNF170 PAK4 TSEN15 CCDC198 WHR1 SIRT3 RPS14 QTRT2 ATP6V0E2 TIRAP SLC39A9 INTS8 AGER TCEAL4 LYPLA1 CASP8AP2 MED15 KXD1 ERICH2 HNRNPU N4BP2L2 USP1 MORF4L1 TMEM175 FAM3A EZH2 EHHADH GPS1 TSPAN17 RBM10 LPIN3 PTPDC1 GAA GBF1 PIGBOS1 KCNH1 NDRG1 RASGRF1 RAB18 CCDC7 ZNF146 USP46 ADAM15 CCDC80 ART5 CSRP1 OTUD5 FASTK STX16 ATG101 INTS14 SEC23B MAP4K4 KRIT1 CEP41 MLF1 BDNF RAB43 SRRM1 FAM193B RDH13 BPHL ZNF266 FIBP NFKBIL1 CHCHD5 RPS15A SEC61G LETMD1 SH3GLB1 ZNF559 MRE11 MTFR2 NIPA2 ZNF610 KDM2A NAT9 NOP2 TRIM5 ZFYVE27 DHX40 RNASEK RPL13A ZNF79 CYREN TC2N PEMT ATG4B GALK2 GDNF UFM1 CCT5 PVR SUPT20H LSS SNX17 VDAC3 AP5S1 BCL2L11 YPEL5 C6orf136 LYN ZNF827 KCNK2 CFAP97 CHCHD7 PES1 ERI3 TUBB NECAP2 HEXIM2 SMARCC2 TMEM126B ZNF227 ZDHHC4 TSEN34 CHLSN RAB15 MARCKSL1 NCOR1 FUS LDAH AGTRAP ZNF302 GRINA MED18 ZFYVE19 ZNF285 MSTO1 ORC6 KYAT1 ERC1 ZC2HC1C EPB41L2 PCDHGC3 PLEKHH3 TMEM230 MTRES1 CTIF FGFR1 METTL23 MAP4K5 NDOR1 JMJD4 PIGT MAPK10 MLKL ZNF689 SUPT4H1 CPXM1 ELOVL1 ZNF621 THBS3 GPX8 POLR1H SH3D19 TNFRSF18 GTF3C1 PEA15 RPL17 PTGS1 SLC43A3 GPR107 ASIC1 ZNF234 SNX19 CNOT1 ZNF211 COPB2 FBXO44 STRA6 SSR3 SLC10A3 BEND7 OS9 SLC44A3 CAP1 PEX1 BBS4 TMEM134 AFMID BORCS5 TGIF2 ITFG2 NRP1 TCF7L2 NTAQ1 PCMT1 PRKAR1A NKAPD1 COMMD5 DFFB TM2D2 RNF7 MRPL9 BTF3 TMEM70 NFATC4 G6PC3 ST6GALNAC6 PML UBE2T RBBP8 GAPDH EMC6 TTC27 PRNP MED20 HPS5 DMXL1 CENPW ZNF707 PLD3 ASTE1 ELOVL7 POLL PRDX1 AP1G2 C1D AP3B1 TNFRSF10B CCDC120 SDR39U1 HSD17B4 KMT2A PLPP2 CUTA SUCO SKIL LTBP3 AAGAB FAN1 DCAF4 USP9X CASP9 POLR2F PICK1 FRMD5 UBA52 TDRKH RSPRY1 SLC39A7 GPR162 HELQ AHCYL1 POLD4 ATXN2L MRPS2 SKA1 DERL2 SLC52A2 KLF7 FASTKD1 CLINT1 NEURL4 PTK2 MTCH1 TMCO6 AIF1L ZXDC TRAPPC6A JADE1 HYI ZNF43 ECI1 GPRASP3 NDUFAF3 CARF TOMM5 TAGLN GEM KHDRBS1 COP1 DPH5 OCIAD1 ZMYND8 HARS1 ADD1 CCDC136 TLE3 RB1CC1 DAPK1 NOL8 ULK3 COX7A2 MMP24OS BANF1 UQCR10 ITPRID2 CCDC74A ANTXR2 PLEKHB2 ING4 SYT14 DHCR7 VRK2 CDIP1 METTL6 GSKIP MAMDC2 ZSCAN9 DNAAF3 ARHGAP22 ZNF155 MID2 PACRGL MIA2 ATPSCKMT MAP3K4 JKAMP EGFL8 JPT1 NEIL1 EDF1 EDA MRPL11 UFSP2 CLDND1 ACAA1 SPPL2B TSN MYNN SEMA3B LTAP1 GAK SMTN SEC14L1 AIRIM MORC4 POLR3F PIDD1 SNX3 EDEM2 PHRF1 RACGAP1 SF1 MCM8 CES2 RFX5 CKAP2L TEX9 TANGO2 WDR89 ODF2 CKS1B MFSD12 STOML2 SMARCB1 DHX16 MRPL55 CCDC32 TMEM139 HNRNPC RNF146 ATP5MC1 SMG7 BRCA1 ACAD9 SPRY4 C18orf32 SP100 TSEN2 ELMOD3 MEN1 VDR IARS1 RAP1B ENTPD4 ATG9A ZMYM3 CREB3L4 RNASE4 CAMK2D CNOT8 UBE2D3 PHPT1 ZCCHC10 YIF1B MRPL24 RAD52 HNRNPH3 CEP164 TPD52L2 ZNF664 PASK UBE2I GDAP1 FXN STARD4 EOLA1 HMOX2 EIF1AD CSPG5 YIPF5 IL15 MCMBP RAD51C TMEM128 U2AF2 NDRG2 ZNF101 MFAP3 PSMA6 RUSC1 LRBA AURKA TMEM170A GMPR2 PLAGL1 LCLAT1 XRCC4 PPP1R2 NUF2 MZF1 USP5 PDE4DIP NCK1 ANXA2 WWOX CDK5RAP2 CNTROB SMIM29 DNAJC16 MIB2 ZNF627 MEST PAXBP1 MLLT10 UCKL1 UPF1 DDAH2 B3GAT3 ARMCX2 ANKLE1 SEC31A POMGNT1 SPATS2L TMEM147 ZNF229 RCC1 POMT1 TRIM13 PARN CRK C18orf21 USP8 NSUN4 SPIN2B RMP64 MIX23 RFC5 ADARB1 MYB CNN2 ATF6B LIG1 IFT52 PPFIA1 CSNK1A1 DMAC2 HERPUD1 EPS15L1 MYD88 SMARCA2 PIGG TGDS PTGES2 CPEB3 STMN3 CDKN3 PRMT5 BCL2L10 ZNF202 SLC22A17 METTL13 VANGL1 LARP7 SLC35C1 VCPKMT TMCO1 TTC19 SUPT7L PUM1 TESC NEIL2 VPS52 ZNF550 FBXW8 NCEH1 GGT1 FAM219A DDIT3 TCEAL1 CRCP PARD3 CALHM2 HUS1 CD274 HAUS4 SLC39A11 FUZ FZR1 BUD23 ATP8B3 KDM6A DIS3L2 SCN5A SNRPD3 ARF1 OGFOD3 POLM CAPG DBI PPT2 CUL7 BPTF INPP4A PLIN2 KAT6B RBM12 ANAPC11 BCS1L CPM IL4I1 PCSK9 ZSCAN18 NRM ZNF37A TCEAL3 SLC37A4 NEMP1 UNKL ACSF2 ANAPC16 NKIRAS2 PRAME RCHY1 SIGMAR1 TBC1D7 TFG CPVL DKC1 SEMA6D AMN1 FKRP SLC12A9 CTNS SLIT2 UPP1 TYSND1 AFF2 PABPC4 PEX11B COL18A1 CYB5D2 GORASP1 STX4 PIR GAPVD1 FHIP1B CCDC66 SFI1 HAUS1 UFD1 VCF2 AIP MRTFB CDC25B BCL11A ENPP2 RMDN3 SPATA6 CNBP UCK1 SLC9A6 VPS45 SYNCRIP UQCRB PSEN1 DCTD THRB PHC3 C18orf54 P3H1 IRF3 ARMCX4 PARK7 AKT2 ADISSP NDUFV1 ABHD11 NCOA3 SAMD9L PWWP2B NHLRC3 WNK1 ATRAID RBIS ANAPC4 HEY1 ARPC4 CPSF7 HMGN3 YWHAZ GABPB1 ZNF501 EIF3C DNAAF19 TCAF1 ARL6IP4 C15orf40 PLAU ACTR6 FLNB PHYKPL AKAP8L CABYR RHNO1 MTRR ACTG1 SCHIP1 RUSC2 CFAP410 CTSB NRP2 ADGRG1 BMAL2 MDP1 NPL RAB23 SPHK1 SETDB1 RABL2A FAM47E ORC1 PBK HILPDA THYN1 PSMD10 RAB29 PTPRU LPXN TRIM45 CAPS AK2 THUMPD3 ZNF566 SERPINB6 TNFAIP3 PIP4P1 FAAP100 TUG1 TOP3B B9D1 SLC35G2 SENP1 RAB34 TNRC6C IRF2BP2 TM4SF19 EIF4ENIF1 BMP4 SNAPIN ATP13A2 ATF7 RPP21 TRMT2B EEF1D SP140 NAE1 IKZF2 DISC1 PGM3 C12orf57 NCOR2 AFDN CCNC ARFIP1 HYDIN PPAN-P2RY11 BCL2L12 RNASEH1 PDHX RSRC1 NDUFB11 GSTCD MYCN ZNF557 FASTKD2 TADA3 FGFR4 CLP1 ADPGK SGMS2 CCND3 WIPI2 PFDN6 PLPPR2 PER3 ZNF135 LAMA4 UBE2V1 IL32 CENPK PIF1 ZNF24 TRIB3 STRADA TUT7 ZGPAT DYRK1A ATRNL1 ERBIN BUD13 TCF4 TUBA1A CNOT4 CHST11 RTEL1 SNUPN FRMD6 SLC50A1 UBE4A MID1 MKNK1 PLRG1 PEG10 CEP57L1 ANAPC15 CCDC51 STIM1 PACS2 HELLS AADAT CIZ1 MED4 NOLC1 SNX21 CLEC16A CPNE1 LRRC23 NETO2 BCL7A PNMA8A SINHCAF TTC31 GORAB FANCL ALG3 AFAP1L2 CAAP1 ZNF761 MADD NAPRT GAR1 WDR20 ST3GAL3 SCNM1 MICA DAZAP2 PARP2 TPM1 DOCK7 ACOX1 CASP8 HNRNPM SNX14 PTGES3 DENND10 APOM TTC1 CDC42EP3 LIN54 CANX TCN2 MYADM ADAR CCNO POP1 ESRP1 CPEB2 TMEM169 POLG TRRAP TMED4 RAB13 RAB5IF MFSD11 TRIM3 ZNF33B ERBB2 RANBP3 BACE1 ZNF511 STAT6 CTNND1 ALS2CL CETN3 SNX10 AUP1 SGO1 DDX46 WDR26 FLAD1 NPHP1 MAPK7 CAB39 STX10 NAT1 SLC35B3 RELL2 PPP2R5E RPA2 ZKSCAN8 STK25 PTBP3 CCAR1 HYOU1 P2RX4 TRAPPC2 PARP9 MT1F VEGFA PGS1 ABCG1 PSME1 TGIF1 MFAP4 BANP SS18L1
